Source: Rummagene, which extracts columns of genes from supplementary tables. Genes are given as human symbols even where the study used another organism, and not in the table's order.

Genes (364): AP4M1 LRPPRC TADA1 GPNMB RPAP1 CRMP1 WDR91 BKGD RAB2A OR51B5 LETM2 SNTB1 GRHPR PLPP2 ATP5IF1 LRRC61 ITIH4 INVS IL22RA2 ZNF28 FOXJ3 MCEE PCSK5 IKBIP TRAPPC4 TIMM10 CLTCL1 SLC7A10 SGSM1 FAS CLBA1 ORMDL3 TRIM45 FDFT1 FNDC4 LGSN GCDH GEN1 DCTN5 TXNDC11 ZFAND2A THSD7A SPSB2 AQP3 CHURC1 MRPS21 MUC4 LPCAT3 KLHL7 LRRC58 ZBTB35 MGAT1 PLAC8 LGALS14 EMB POLB GABRB1 MIPEP METTL27 KCNAB1 MRPL34 SNIP1 XRCC2 NAAA LSS TMEM163 CLHC1 SELENOK PTGR2 ODAPH TNFRSF19 ARMC9 WDR6 ZNF880 C19orf44 ATP6V0A2 DIPK1A ST7L KIAA1549L LRRC8B MGST3 PSMD5 NARF U2AF1L4 ATP6V1F SMIM19 STK32B AQP11 S100A13 TADA2A SNX7 CPLX1 RAD51C NNT NUDT2 ORMDL1 HSBP1L1 SPTY2D1 TMEM63A TTC12 PIGP PGM2L1 CYREN TRIM66 ETV7 GSKIP NSF ESRP1 THUMPD3 SLC68A1 TK2 SYNPR FAHD1 VAMP4 TYW2 MTMR6 SLC35F2 HDDC2 CCDC163 TTF2 SLC41A2 LSM1 ATRAID NSA2 TNNI1 LRRC23 PMS2 PGAP6 SLC19A1 TBC1D20 DSEL NBPF3 ZNF419 ARMH4 EXOSC6 ANO9 SELENOW CCDC82 ZNF100 SLC25A24 TMEM64 CLCNKA LPIN3 PHETA1 ZNF107 TTC3 CARHSP1 TTC38 PRMT7 NGFR ICA1 STOX1 TFPI A4GALT DISP2 TMEM9 NPFFR2 SLC22A5 MTG2 OLAH SNX16 ASNSD1 MAST4 ASXL3 AFG2B LRRC37A2 RGS5 TUT7 PTTG1IP PLEKHB2 LTBR PLA2G2A HEATR5A STON2 CENPQ EXOC2 ZNF334 ATAD3C NDUFS4 DRC9 C1D SLC52A3 POLR1A ZFYVE19 SLFN12 CSF3R GPR180 TM2D1 ATG10 OCEL1 ERP44 VPS28 MRE11 TMEM74B TLCD3A TCIRG1 GSTT1 CHPT1 PARK7 THOC3 TSPAN15 PHLDB3 DPT DEMA1 HPGD LAMC3 SLC35E2B CLEC4M POMZP3 STYXL1 NPNT PSCA COL17A1 DDX11 DNLZ LY6K LRWD1 CEP72 UNKL TOMM7 SERPINB1 C1GALT1 C16orf46 SRPK1 ARFGAP3 TBC1D8 ERAP2 TMEM65 ATP6V0E2 RGS6 MAN2C1 KLB PAK1 CHST12 GNAL DNAJC18 GM2A KCTD10 XRRA1 ZNF718 ARPC5 SMPDL3B TBX20 PTGR1 CCK NT5C3B CYFIP1 RPH3AL SMUG1 ATP12A ANKS6 LRFN5 MANEA PIK3C2B PNKP MFSD6L WDR18 IP6K3 PSG7 ZNF502 NT5DC3 ELOVL7 CEP192 XRCC1 SIRAL2 PEPD CD46 CDCP1 RNF139 CDC16 KCNK17 EEF1AKMT2 HIBCH LAMB3 TYW1B ZFP57 ABHD12 COQ5 NDUFAF1 JMJD7 KNSTRN BTN3A1 EIF5A FAM171B ERAP1 PLGRKT ARSI UBE3B CARMIL1 FRMD4B GPX7 CNDP2 LMO7 SURF1 REEP6 CRELD1 DRAM2 ACCS CLEC1A AARS2 CA10 ZFP62 ESAM GUCA1B PWP2 EBPL KRT34 SMPD2 THAP5 DCXR VXN PSEN2 ERBIN LPCAT2 MAP1LC3C ZSCAN23 SAR1A ATP2C2 NSG1 ZNF320 ARHGEF19 TRMT61B TRPV5 PNMA8A ANO2 GJB7 SCCPDH NECAB3 QSOX1 MINPP1 TEX261 NCAM2 CRYZ LRRC15 ERICH5 PLA2G4C FKRP TXN GSTM4 ARHGEF28 NPAT FAM47E DEXI TMEM220 CHRM2 BOK ANO3 MXRA7 BAK1 PEDS1 MRPL42 MMUT NEK11 FANCA HDHD2 CRHBP GJA5 BAIAP2L1 EML3 ALDH5A1 AKAP3 CWC15 CCL5 ZNF514
Column: pgen.1007785.s020.xlsx-T8_Overlap_Peng-List_of_genes_overlapping_with_Peng_et_al
Caption: genes and 62% of them overlap with genes previously identified by Peng et al. (**S8 Table**)  Summary of genes associated with eQTL overlapping with the previously published association by Peng et al.(XLSX)  Click here for additional data file

Genes (101): MXRA7 CEP72 HLA-C PLPP2 TBC1D20 ZNF502 TK2 TNFRSF19 ZNF98 CPLX1 ZFP57 PIK3C2B PNMA8A HLA-DQA1 SGSM1 LGSN OCEL1 GABRB1 TTC38 TMEM64 CYREN HLA-DQB1 KCNJ15 DIPK1A SLC1A7 RPH3AL CITED4 ZNF100 NBPF3 HLA-DRB5 CREB3L2 ARHGEF19 CFAP91 BAK1 ARMC9 SLC4A11 OR14I1 QSOX1 HEATR5A MYOM2 ICA1 POMGNT1 SLC19A1 SCAND3 C1D S100A13 LRFN5 EYS SMUG1 CCDC57 ATP12A SELENOK NCKAP5 LY6K CCL5 ARSI GPM6A NUMB IFITM1 FAM181B ELOVL7 LRRC58 SLC22A16 ZFAND2A DDTL GJA5 PSMD5 EXOC2 HDDC2 CHST12 ZNF419 DDX11 TMEM65 ARHGEF28 SNRPE SNRNP27 MTMR6 STK32B LRWD1 FNTB PCDHB8 RGS6 CRHBP CNDP2 APBA2 LRRC61 BAIAP2L1 MTG2 SMPDL3B CDC16 ANO3 CCDC163 KIAA1549L XRCC1 FDFT1 ZNF608 STON2 TMEM220 MGST3 SLC25A24 ATG10
Column: pgen.1007785.s027.xlsx-T15_overlap_eGenes_mGenes-Unnamed_0
Caption: associated to the closest gene. We found 111 genes overlapping between the 2 associations (**S15 Table**)  List of genes overlapping between eQTLs and mQTLs.(XLSX)  Click here for additional data file

Genes (563): KIAA1549L HTR1D DDX51 SAP18 LETM2 KRT34 EMB BAIAP2L1 CYP4F12 LRFN5 REEP6 NSG1 ORMDL1 SNIP1 DRC9 KCNK17 ERICH5 ARHGEF19 CRMP1 MXRA7 CENPQ MMUT NEK11 TBX20 SLC4A11 C1QTNF2 TRPV5 BKGD CNDP2 TXNDC11 CYFIP1 IL7 CARMIL1 SLC35E2B LRPPRC TMEM64 TARS2 ZNF98 TRIP4 RBBP9 ESAM PNMA8A NAAA WDR91 TRAPPC4 FOLR3 SLC6A17 MMP27 CHST12 DDX11 KCTD10 CDC16 VXN PEX11G AARS2 TIMM10 PMS2 ASNSD1 TSEN2 MIPEP PLEK2 ANP32E ACP3 ARMC10 TMEM65 EIF4B NECAB3 TNFRSF19 ERAP1 HLA-DRB1 FMO1 TM2D1 ETV7 MRPS21 WDR18 FNTB MCEE NDUFS4 TRMT61B SAR1A ULK4 SLC25A24 CCR3 MRE11 TMEM220 DCXR TP53 EML3 ARMH4 AKAP3 FAM47E SNX16 ZNF880 ANKS6 PTTG1IP SLC22A5 MGAT1 MKKS HLA-DRB5 MED30 ZNF419 SNTB1 INVS GJB7 FANCA HSBP1L1 ZNF718 EEF1AKMT2 U2AF1L4 SAXO2 LRRC15 STYX PEDS1 FOXJ3 PTGR2 ZNF575 TLR6 CLBA1 C1D TADA2A DIPK1A CSF3R SPPL2A TTF2 KLHL7 CRELD1 ELOVL7 SLC1A7 MFSD6L PCDHGA5 NCKAP5 LRRC37A MRPL43 SUSD3 CD46 SLC19A1 PLGRKT VPS26A TMX4 GABRG2 THSD7A AQP11 OLAH LSM1 EIF5A OR4F3 AMDHD2 EMP1 LGSN ZFP57 LPCAT3 CCNG2 EFHB GLIPR1L2 ATP5IF1 PRH1 SRPK1 ALKBH7 VPS28 WASHC2A FNDC4 GPATCH4 WDR6 TYW1 TSPAN15 TTC12 ZBTB35 ZNF232 TTC3 MRPL34 TARP LRRC23 LIPT2 CARHSP1 PAK1 NTN4 PLPP2 PGM2L1 ZFYVE19 CPN2 MINPP1 ZNF620 DRAM2 ZSWIM7 CHRM2 SMPD2 POMGNT1 KNSTRN SCCPDH MICOS10 GRHPR HACD1 TADA1 ARMC9 AQP3 NGFR ANO2 POLB ANO3 ZSCAN23 CREB3L2 CRHBP DLST DCTN5 PLPPR1 SELENOW SERPINC1 FOXB1 ERBIN HDDC2 ESRP1 TNNI1 LRRC31 GSKIP ZFP62 MRFAP1L1 MEI1 LRRC61 SIGLEC12 NCAM2 SNX7 CAMK4 OR4F29 PGAP6 NSF COG7 MUC4 OR51B5 DEMA1 ZP3 DSEL LRRC37A2 CCDC163 SLC35F2 SYNPR TBC1D8 ALDH5A1 VAMP4 MIER1 HS3ST3A1 IP6K2 DDTL KCNJ15 PCYT2 SPSB2 LMO7 POMZP3 ZFAND2A NBPF3 INF2 SCGB1D4 PSEN2 CEP72 FLT3LG OCIAD1 NDUFAF1 CLHC1 COX16 EBPL ZNF514 DDT NARF LRRC8B MAN2C1 ATG10 LRWD1 GEN1 HIBCH ZNF608 C1GALT1 HLA-DQB1 COQ5 HDHD2 LPCAT2 DPT ZNF100 IFITM1 LIAT1 FAS PLAC8 KRT27 LRRC2 GPR156 MRO SC5D TFPI ENPP3 LPIN3 PHLDB3 PDPR DNAJC18 LRRC58 CA10 FAHD1 MGAM HBE1 CHDH SLFN12 COX7A2L MRPL42 NUMB CST1 TUT7 NBPF9 RAD51C PIP FAM86B1 MYH14 ATP2C2 ABHD12 GCDH MYOM2 KRTAP20-4 C16orf46 HPGD RAB2A TRDN ZNF502 CRYZ NUDT2 PARK7 HEATR5A AFG2B ST7L STOX1 THOC3 GPX7 EXOC2 TMEM255B SMPDL3B METTL27 ATAD3C TMEM163 FDFT1 UBE3B CYREN TBC1D20 CWC15 ARHGEF28 XKR9 CLPP KCNAB1 ARFGAP3 LGALS14 MTG2 PTGR1 QSOX1 SURF1 TSPAN10 ACCS DISP2 ERP44 GOLM1 RPAP1 AMER2 TLCD3A MTMR6 NXT1 APBA2 ARPC5 MAP1LC3C STK32B STON2 UTS2 CHURC1 C1QTNF1 NT5C3B SIRAL2 IFI27L1 AP3B2 FAM181B GPR180 FRMD4B SP9 FBLL1 ATP6V0A2 TYW2 PRMT7 SNRPE LGALS4 BOK ATP6V0E2 MGST3 TMEM74B HLA-C FAM86B2 PAMR1 TMEM74 TRIM66 AP3S2 ORMDL3 GABRB1 SMIM19 THAP5 OR7D2 MANEA HYI CCK TOMM7 CCL5 EYS FAM163A S100A13 DNAH10 TMEM63A BAK1 LAMB3 ZNF85 ITIH4 FAAH GM2A C2CD5 DUOXA1 TXN AP4M1 CABCOCO1 VAMP1 C4orf33 TK2 CLEC4M SLC5A4 ARSI LRRC69 LTBR UNKL ANO9 ZNF107 PCDHB8 TYW1B ZNF28 LSS LY6K SLC7A10 ZNF705G KRT38 FKRP ITGB3BP XRRA1 DUS4L NEURL2 NSA2 MAST4 PLEKHB2 CPQ SACK1F NPAT SLC41A2 ZNF320 CDCP1 OR14I1 GJA5 TRAPPC5 ATP6V1D GNAL XRCC1 ATRAID RGS6 IP6K3 PNKP RPS26 PLA2G4C ODAPH SOHLH2 DNLZ RNF139 GSTT1 NPFFR2 TTLL5 AMACR NPNT CITED4 PSCA PHETA1 PSMD5 THUMPD3 SLC52A3 PIK3C2B XRCC2 NPEPL1 CD33 AK9 OR4F16 CHPT1 SLC68A1 TCIRG1 LAMC3 BTN3A1 FAM171B CPLX1 C19orf44 NNT CLTCL1 SLC25A26 LDHC TTC38 IGSF11 TOP1MT GSTM4 SULT1C2 IGFBP2 CLEC1A IL22RA2 PTER SNRNP27 RPL36AL AKR1C2 PLA2G2A A4GALT TMEM9 NT5DC3 SELENOK GUCA1B CPA4 SCAND3 COL17A1 SPTY2D1 SERPINB1 SLC22A16 ATP12A OCEL1 POLR1A IFITM2 KLB ZNF334 CEP192 CDH8 RPH3AL RGS5 FAM228A HPR TFDP1 GPNMB TEX261 PIGP DEXI TM4SF20 HLA-DQA1 ICA1 TRIM45 SMUG1 JMJD7 CCDC57 SLC38A11 STYXL1 CMBL CFAP91 ASXL3 GPM6A PEPD CST2 SYCE3 ATP6V1F IRF7 CLCNKA SGSM1 PSG7 PCSK5 PWP2 ERAP2 CCDC82 IKBIP EXOSC6 NDUFA6
Column: pgen.1007785.s017.xlsx-T5_eQTLs-Unnamed_11
Caption: complete list is of the 985 eQTLs used for further analysis is provided in **S5 Table**  Summary of eQTL associations.(XLSX)  Click here for additional data file

Genes (75): MYG1 NAA11 KRT33B DGKA P4HTM ISL1 HSPB1 RNF5 STARD8 PCDHGC4 GSTO1 PCLAF KDM5C DRC9 ETFB RPS4Y2 SRRM3 IVD TUSC3 HOMER1 LOC391322 C19orf33 SLC25A46 RHEX MMP24 ZNF875 PRKAG2 GPRASP3 SHOX2 LIN7A MAB21L2 PTPMT1 TSTD1 KRT34 IPPK SCML1 CNDP2 GSPT2 PURA ATP1A4 EVC2 MFAP3 RNF212 MKRN3 MYOM2 CHAC2 NAA10 ABHD11 SLC12A9 EFEMP1 TMEM106A CUL7 GSTT1 GGT6 TK2 NREP CASQ1 EIF6 SOX14 FAM50B HEBP2 CDK16 KRT38 ARSD PPP1R26 CBR1 CD99 THNSL2 RNF17 SERP2 SAR1B MSANTD4 B3GNT3 HDAC8 GPAT4
Column: pgen.1007785.s019.xlsx-T7_excluded_probe-Unnamed_18
Caption: along with probes previously identified as cross-reactive. A list of excluded probes is in **S7 Table**  Excluded probes.This table recapitulates the list of probes from Illumina 450K design that were excluded in the present analysis, the list of cross-reactive probes as defined by Chen YA, et al., the list of probes that were flagged by Gap-hunter as well as the list of mQTLs and eQTMs that match with these flagged probes.(XLSX)  Click here for additional data file

Genes (54): LRRC31 SP9 MYH14 ZNF320 OR4F29 PCYT2 OR4F3 EYS LGALS14 ESAM PIP MANEA VXN TTC3 THOC3 CCR3 TM4SF20 PDPR ARMC9 OR51B5 OR4F16 HPR SLC35F2 SPTY2D1 MRPS21 PCDHGA5 NTN4 FOXB1 TFDP1 HS3ST3A1 GSTT1 LPCAT3 SCGB1D4 FAM86B2 KRTAP20-4 DEMA1 TYW1B CA10 POMGNT1 CST1 HLA-DRB5 GJA5 MINPP1 LY6K MRFAP1L1 KCNAB1 MKKS HTR1D TNNI1 TSPAN10 HIBCH NBPF9 CPA4 PAMR1
Column: pgen.1007785.s023.xlsx-T11_eqtl_placenta_only-Unnamed_17
Caption: to be specific to placenta as not found significant in any other GTEx tissues (**S11 Table**)  List of placenta specific associations.(XLSX)  Click here for additional data file

Genes (2224): PDZRN4 MBTPS1 GTF3C4 SLC38A2 SLITRK1 PANX1 GSE1 SLC44A4 PEX14 ZNF541 FAM120B RASSF2 MTHFSD WDSUB1 SMYD2 FIBIN TMEM260 CDC7 GADD45A SP8 COL11A2 TRIB2 C14orf119 LAMB1 ITGB1 ZFP64 PPP2R2A SLC17A3 POSTN LSM5 LVRN TMEM70 CAMKK2 SPATS2 SHISA2 PSORS1C1 CACNA1C C2CD2L GCNT2 TRIO MGST3 STK10 GPR135 KCNH7 CCDC85A ZFP42 APOF TUBB8 TOP6BL PIWIL2 ADAM32 ACKR3 ZNF628 PGRMC2 FAM43A ZC3H3 MT1E PRELID3A KDM4E ANKRD49 HLA-F GABRA5 CRTAC1 ACSF3 ADORA2B SERPINA9 OR2AG2 ADGRF1 NCOR2 MCOLN2 RPN1 ZNF502 CIMIP5 FGF18 CDKN3 HTR5A CD247 TNS1 DLL1 COX7B2 MDGA2 ADAMTS18 PNPLA8 ECT2 UBE2V2 ZNF681 DLGAP2 NOTCH3 MC1R VWF POU6F2 VSTM5 CRELD2 ADAMTS19 PIK3C2B ARL9 NQO2 SPICE1 CACNB2 SPAG9 SUN5 AQP5 CAPN9 PLSCR1 FGF1 CRBN KRT71 ADCK2 EXOC2 NMUR2 VPS54 ATG10 PITX2 TMEM64 TAP2 SLC22A11 SP2 HOXD11 CPED1 MORN1 NBPF3 DDR1 ARHGEF16 PMF1 ITGA2B SLC24A3 SLC6A18 MOCS1 AGA MEGF6 ISG15 RARRES1 ACTR3 PLCG2 TAP1 SNRPE SIPA1L2 CLDN17 PFKP AGPAT3 TCF4 MYCN CD83 MREG PNKD PRSS23 SFT2D3 BNIP3L MAP3K7 RNF17 MXI1 MEPE RIC8B CNNM3 LARS2 OR5H6 DMRT2 CHST2 ANXA3 ENPP7 MACROD2 MIMS2 AUTS2 STK39 FRMD1 REEP3 KIZ GALNS KIAA0513 CHRM3 ACVR2A EID2 GNG12 ANKRD28 JPH1 ABCC8 ELMO1 SIAH1 IRF2BPL MAGI2 SKA2 NID2 PPFIA3 NES BUB1B C6orf118 GPC1 ITGA8 ZNF215 GRID1 EEF2K OLFML2A TRAPPC9 SEMA4B SPG21 GSTA2 ZNF414 GP5 ARHGAP22 PLG EIPR1 OR5P2 DBP DDHD1 TMED7-TICAM2 SMYD3 RNF182 WT1 ZNF623 SUCLA2 PPIE KCNK16 CNIH3 DPEP1 THOP1 ZKSCAN7 C4orf46 ZFP57 RAB29 OTOF KCTD13 FRMPD2 RNF39 ANK2 USP50 WHAMM TMTC1 HLA-DPB1 TSPEAR RTP5 CLK4 OR14I1 PRR16 SPRR3 SPSB4 MOG HOPX PIEZO2 DOCK5 TEAD1 GLB1 NODAL TIE1 TBL1XR1 LRP1 RFTN1 BRD1 GPR20 ADGRA1 C9orf40 FAM194C PLIN4 IRF6 SPRY1 TDRKH TPRG1 MYL11 EBF2 VPS72 SLC24A4 RYBP WDR86 MS4A4A ACTR3B HIP1R BARX1 SCAND3 LTBP1 SEMA6D SH3BP5 IRX4 UNCX INSIG1 DHX15 UNC50 PRB3 SERPINB8 GTF2A2 FANCL WIPI1 IL17RD GCSAM PDCD6IP PTGR3 FHIP1A NOCT TBC1D22A MACROD1 ST8SIA4 ZNF83 AHNAK OR6A2 CHST15 CLN6 NDST1 SLC22A10 GXYLT1 ASB7 HORMAD2 WTIP CADPS SPMIP3 OR2V2 L1TD1 GPT DEAF1 TNRC6A LGALS3 YAP1 MON1B CLXN SACK1C SHC3 HSP90AA1 LRIT2 ADORA3 SYDE1 CAMTA1 WDR4 SRSF9 ZNF212 ZNF251 RFX8 ABLIM3 MTX2 YJEFN3 NOTO TRIB3 PEA15 ECE2 CXCR2 MRPL11 RBFOX3 SMAD9 SLC19A1 KALRN ATP12A RAE1 HIP1 CAV3 ARHGAP25 TRAF3IP2 ELOVL2 AFF3 MAK16 CD300E MTMR11 MYO1C DHRS7C STK32B DDX11 LRGUK TRHR SLC67A1 PLEC PKD1L2 DYNLL1 OR10Q1 HERPUD2 KIAA1191 NPAS2 WDR35 NAPG ZMAT4 NPPC MICB MYH15 SPATA3 MIIP MESP1 IER3 PKD1 SEC63 COL28A1 MAPK10 SIAH3 HK2 ZCCHC14 SNTG1 SLC39A4 CFAP74 SMURF1 UGT2B10 FUCA1 PLET1 USP40 OBI1 MAJIN SNX18 MRPL28 H3-3A ACTN1 RAPGEF5 DMRTA2 PNMA8A IRF1 DACT2 DMRT1 TAFA2 ADAMTS17 P2RX5 PXDC1 DNAJC5 DNHD1 OR8K3 ITPR2 SPIRE2 MYOM2 TNFSF12 PFKFB3 BICRAL SLC26A3 CFAP161 TRRAP VWA1 PNLIPRP2 MVB12B AMTN KYAT3 WDR88 RASSF7 CD1D ZDHHC1 LHPP XPNPEP1 ABCA7 N4BP1 MLLT1 CWC27 ZNF516 LIN7B FZD10 EBF1 UPK1A HLA-DQB2 SHROOM3 EXOSC9 SLC12A5 APOBEC3H BHLHA9 RAI14 PCDHA1 ADGRL4 SFTA2 CDC16 HOXA4 TMEM132C ATG101 SRC CSMD1 PLAC9 DPYSL2 KCNS1 RAP1GAP2 C1orf105 LEFTY2 KDR CLEC2A CHID1 LCMT2 UQCC1 CDK5 CAPZB MCCD1 NTF3 KRT26 KRTAP2-2 TSPAN2 ZFAT SMPDL3B MPPED1 MAN2B1 SPRY2 ROPN1B DSP BOC ZNF875 EIF3E SLC1A7 EFNA2 TMC3 LRRC58 ZNF442 TMEM240 DNM3 MEOX2 CCL5 NKAIN1 KCNMA1 UMODL1 TBX3 PROZ PSAP LHX9 SMUG1 ANKRD55 FNTB TRAK1 CXXC5 PENK TTC39C CNTN4 NEFL DYNC2I1 RMDN2 SLC2A5 HOXD3 GP1BA ADGRL3 RPS6KA4 NBPF1 HLA-G GIMAP2 TSPAN4 BAHCC1 CERS3 PRDM16 ZNF100 TRPC6 XRCC1 DISP3 AARD HHLA2 NFATC1 HMHB1 TESPA1 OR13G1 BICD2 C11orf91 CYB5B CLEC17A LIME1 BLOC1S4 MRPL15 HNF4A CAND1 SPATA17 TNFRSF1A PARD3 KCNA3 KCNQ5 BHMT2 DRAXIN ENPP6 TAS2R42 COBL STT3B PNLIPRP1 THBS4 CNTN5 SMAD6 PLEKHG4B SNTG2 ARHGEF25 SYNJ2 SLC44A5 PRELID2 UNC93A LGALS9 PLA2G4E CCN2 BTF3 PLXNC1 GRTP1 CIDEA POP5 RXRA HTR4 YTHDF1 FLT1 CNN1 UFM1 MEGF11 NT5DC2 ASB3 MAL2 SEC14L5 PEDS1-UBE2V1 IKZF1 HOXC13 OSCP1 CCR5 SYNE1 CHRNA3 CHD2 GRIK3 CDH18 BAIAP2 NOL10 OR2L13 QTGAL PPM1A HLA-DRB5 MATN3 MARK3 HOXD13 PRKCZ ZBED11 USP10 C20orf203 CUL7 DAB2IP ESPN BEAN1 RNASET2 GJA5 STK35 CCR6 COL21A1 RBFOX1 TBC1D2B AHSP HLA-DPA1 RPTOR TTYH3 FRZB RPE65 MRGPRX2 C2CD4B SERPINA4 MTHFD1L TULP1 ITGA2 SAMD4A WNT3A PAPSS2 SORBS2 ERCC6 SLCO5A1 TEX101 AVPR1B RPS16 CLDN23 STAC RBM33 UNC5C EXD3 SPATA13 SASH1 CDK20 SSBP3 FLRT2 SPTBN1 PDE11A FBP1 GABRP PPARGC1A GNE ENC1 PSMB9 PLA2R1 F11 H1-1 BAK1 PDIA6 ABLIM2 PAK6 KLHL26 CNPY1 GPBP1 DHRS7 STON2 ADAMTS15 WNT5B FBXL18 MIB2 LIPT1 PEX2 LRRC61 AFAP1 MRPS33 JAM3 CMA1 SH3RF3 KRABD3 FIG4 CHLSN CCR8 ARHGAP18 OLR1 OLFM1 DDTL LDHB CARD11 SUCNR1 LMF1 KIF26B STAU2 DNAJC7 NAA60 ST8SIA1 LRWD1 PRSS22 POMGNT1 ARL5B ARHGEF28 SCARB1 PKHD1 NOS3 PTPRN2 CYB5R3 B4GALNT2 LMNB2 ZNF419 VMA22 NSUN7 TGFBR1 IRF8 ADAM17 EPPK1 CCDC50 MAEA FOLH1 HIVEP3 GLYATL3 SNX13 EZH2 HECW1 FBXO27 SI RGS16 ZNF322 GMDS TGFB2 AGAP1 ARAP3 OR6F1 ZNF32 LCTL KIFC1 PGBD5 NUAK2 CD1A MICAL2 TUSC3 PPP1R16B LPIN1 ECHDC3 PIK3R1 KLHL23 ST3GAL4 CXCL12 PROKR1 PLEKHH2 PDGFRA CFAP300 LMNB1 ARHGEF11 SPACA6 NTNG1 ADH6 SOX7 QKI TMEM229A TENT4A BCL2L10 ABCB5 PARP8 MMP17 PLA2G2C RERE ASL KIF25 MROH6 HSPG2 IRGC DNAH5 NINJ2 NREP SFRP1 DOCK1 ADPRHL1 ASCL2 MACO1 FRG1 DNAJC17 RALGPS1 NDOR1 ALLC PPP4R2 CARD9 TRIM24 CDK5RAP2 TTLL13 CALCB GPM6A DAAM2 GCNT1 FBXL17 OR11G2 TLN2 RBM24 TAGLN3 CEND1 MSX1 CEP72 LY6K EPHB1 TRPS1 GSTM5 PALS1 ASB1 SUCO BRD2 ARHGEF18 COX4I1 NUDT14 HLA-C WDR54 ETS2 JAKMIP3 HMG20A STIMATE CCDC163 OR2T11 GPAM ROBO3 ADCY4 ZNF583 YPEL1 ETAA1 TREML4 SEMA3E RGS18 VGLL4 OR4C11 HES2 MICU3 CAPSL AHRR TNIP2 SLC1A4 ZNF696 GLI3 UGT1A8 ADCY9 CNKSR3 FAM193B RASA3 ZFPM1 NUBPL NUDT13 SLC9D1 SSUH2 GSTM3 SPRR1A MOB2 GSAP WNT11 HFE RPS12 PSMB8 TRIM6-TRIM34 AKAP10 PMEPA1 PPFIBP2 CALCOCO1 BCL2A1 SRM INPP5B ATP5MC2 LAMA1 LYPD6B PPP2R2D HIGD1C LRFN5 PLOD2 RIMBP2 CALM1 STARD3NL SERGEF CPEB4 CCDC57 CCDC185 ERC2 KLHDC7B SDK2 BCL6 RTP4 CRB1 PDXP SELENOK SKAP2 CHST12 PLPP3 B4GALNT4 MACIR WFDC10B ARHGEF1 PCDHB8 ARRDC2 RGL1 CD36 PLPP2 VSTM4 ADGRD1 TBCE CARS2 SGSM1 ARL14 PALM ACTR3C MBNL2 TBC1D9 TAF6 ZNF385D MEST KL UEVLD AGPAT2 IL7R IRX2 ESYT2 CLDN4 BSN DZANK1 NXN ICA1 LARP4B IL26 ACSM1 PLEKHO2 ACP6 PRKAR1B LRCH1 IGDCC4 DUSP4 HDAC11 HPSE2 TRPV1 HADHA NOD1 RPRD2 VWCE SAMD9 POLR2A AIFM2 FBXO16 HELZ2 HLA-DOB LZTR1 CYTH1 LDB3 CPLANE2 COL6A1 DUSP10 ATP6V1H DNAJC15 HIC1 GBX1 SNX32 ZNF234 PCBP3 SLC22A16 TP53I11 GAB2 CDK13 IL15 SERPINH1 SPINK5 HMGCS1 CMKLR1 H1-7 SLC29A3 PRSS55 C2orf69 EVC2 CLASP1 KCNA2 RAET1E RNGTT SLC1A3 FCRLB GHRL STX18 TMEM106A PRR4 PTPRF CCDC174 MAGI3 PTGDR2 DNAAF1 ABAT RAD51B DUSP1 ALDH1A2 MYCBPAP FBXL22 TMEM26 TRIM31 MPHOSPH9 UBC KIAA1671 VIPR2 ATP11A EGF CRHBP ZNF568 PPP1R3G PARD3B RPL28 RGS6 CACNA1G ENDOD1 IFNGR2 PIEZO1 ESPNL SYNDIG1L LHX2 OVOL1 RGMB CD9 CAMK2D FLNB ZNF98 NACA2 C22orf31 GDAP1 MYBPC2 AGTR1 CEACAM16 CACNA1A C1QL3 TYRP1 SMARCA2 RNF157 PRCP TRPM4 IRAK4 MRPL21 OR2C3 AP2A2 ATXN7L1 SLC12A4 EPAS1 COL27A1 NMUR1 H2AC4 SLC67A2 UNC79 CPEB1 KNDC1 UGT8 CDH6 KCNG2 INSIG2 POU5F1 CDC42BPA NT5C1A PCTP PSMA8 RHO LRRK1 SIGLEC5 DIP2C TIAL1 SNX19 OSBPL10 LY6G5C SPA17 KLRB1 TNFRSF11B CLPTM1L CDK2AP1 KIF2A WNT9A RGS12 SLC1A6 SLC7A11 STON1-GTF2A1L APBA2 ARHGEF7 H6PD ALKAL2 LYPD1 HPS3 MEIOB ALX4 NUFIP1 ALG10 ALDH16A1 ATP10D MALL XXYLT1 COQ3 MS4A7 TTLL8 DMPK OCEL1 BRD3OS C1D FAM174C PARD6G COLQ WNT2 JMJD1C COLEC11 SMTNL2 LSAMP PXDN IRAG1 EFCAB13 OR1C1 RGPD3 SLC9A9 ZHX2 MAP2K6 OR6K6 TNFRSF1B BCL11A INTS10 DCAF17 DNAH17 CUX1 OVGP1 BAIAP2L1 FBXO2 SPOCD1 GRAMD4 TESC LRPAP1 CHFR HOXA13 CRKL TRH MAML3 CSNK1A1L RPH3AL PON1 STK25 PPM1G DPP10 LUZP2 NKAIN3 TIAM2 PTGFRN L3MBTL2 GALNTL6 ADARB2 CHN2 SH3BP2 TAMALIN WASF3 PLTP CRPPA GOLGA8A QSOX1 MGAT5B RHOBTB2 ZNF777 GALR1 LOXL2 TMEM82 CCDC88B NRXN1 BTNL3 KDELR1 MOBP GPR25 RNF126 GC SNX6 C1QTNF9B TTC7B OXSM ELOVL7 RP1L1 TRAPPC12 NCEH1 CASQ1 HPCAL1 KIAA1549L ENAH ROCK2 PRB4 CD3G HELT SPN DHRS3 TPTE2 TRIM10 ZNF273 TRPM3 UBL4B TONSL KIF27 CYP2B6 CDIN1 GPSM1 ZNF521 CWH43 LRIG3 RAB11FIP4 RDH13 OR2D2 VGLL2 DCSTAMP OLFM3 ELP3 EFNA5 KYNU LAMA3 TRIM29 MRGPRG KIRREL3 PNLIPRP3 HNF1B IBA57 FUT9 SLC26A7 SLC7A5 CXCR4 ANTXR1 PRDM2 UST BEST3 DDX18 MAGI1 DNAJC25-GNG10 CDCA8 NCK2 KIF26A P3H1 CPXM1 IRAK1BP1 TMEM65 FKBP9 ZNF260 TMEM18 ZFP41 SLMAP CNNM1 SPG7 SRPRB PPM1H BMS1 UPF2 ANO1 PSMD5 BAZ1A COL26A1 CFAP46 CHRM5 SLC2A8 S1PR3 PTGER4 SPMIP8 GALNT9 KIAA1614 TRMT44 HLCS SLCO3A1 PDCD2 CD34 PARP14 ZDHHC7 LSM3 PLCE1 HCRTR2 RHPN2 HELZ CYP4F11 GABRB1 ZNF644 ANKRD16 SLC22A23 FGF9 ZNF184 ASB13 FBXO3 ZNF580 L3MBTL4 AKAP13 SCGN MXD3 ATP4B TRIM59 NDUFS7 RUFY1 LMBRD1 SOX1 LYPD5 AQR MGARP NT5C1B TMEM52 SPHK2 DCLK2 MNX1 ZC3H12D ERICH3 PBX1 KCNK3 ZNF91 EFCAB9 GLYATL1 FDFT1 PDZD8 FBXO42 CCNJL TLE4 SLC38A9 KRT80 SOD2 CD69 LHX8 REL SPACA7 NCF4 SFRP2 GSG1L MGMT TYROBP DACT1 PPIP5K2 SMAD3 ZNF233 DDB2 CPNE4 PCK1 CTIF TRPV3 CYBRD1 GCFC2 CASKIN1 DAPK1 PFN3 FAM81B CALCOCO2 STMN3 NALCN C1orf141 RBPJ PTPRG RPRML NID1 SALL3 VWA5B1 HACL2 MEIS1 DRD4 BBOX1 PELI2 MAP10 TAGLN CABP1 SLC5A12 EPHB2 MYO16 KCNK13 CLN8 ALDH1A3 BEGAIN FCGBP IDUA PRKN FAT3 MEAK7 UCHL1 MCUR1 C1QC MTCH2 MKNK2 SAMD5 RAB1A H1-10 FETUB ADA SPATC1 ABI3 ATPSCKMT CMIP CASP7 COL5A1 TNFRSF17 KRTAP5-11 HMGCS2 WWOX PRR21 COL6A3 DIDO1 ZNF92 ZSWIM4 ARID1B UACA NADSYN1 ATP6V1C1 CRADD DNAH2 SPARCL1 MGAT5 TBCD CTRB2 TACR3 CFHR1 NDUFAF8 SDC1 THUMPD1 PLEKHA7 KCNJ4 BNIP3 PDZD2 ASPSCR1 C18orf21 KLF12 UGT2A3 OAF RAB12 MAP3K20 SEC14L4 GAPDHS MB21D2 MLKL DAD1 CCND1 MECOM SLC39A14 CCDC38 DMRT3 ATG12 HHIPL1 HORMAD1 SFSWAP HOOK2 BMP6 COG3 CACNG5 FAM174B MYOZ3 OR6C3 ATXN3 MYEOV B3GALT1 SPATC1L TMEM201 FAM53B LDLRAD4 FAM181B ZNF608 PATJ FOXC1 VAMP5 NAV1 CCDC3 GRAMD2B HTR1B ZNF311 GSPT1 GTF2IRD1 SULF1 PDE8B EYA4 GDF2 ZDHHC14 IQSEC1 ACAP3 IL20RB DYSF TP73 REG3G GRK5 IPCEF1 TEX44 DNAJB6 JARID2 LANCL2 STOX2 RASA1 ZFAND2A GJA3 SLC13A2 IQGAP2 ACAT1 SRSF12 PPP1CA PPP6R2 EFCAB11 CDC5L LCT DGKQ SLC6A19 ARHGEF19 UTP25 SEMA6A FAM20C PSMD1 PIWIL3 PPIF GIMAP6 XPO4 PRDM6 METRNL SMC1B TMEM121 SYNM DDX10 PACRG POU5F1B TARS1 BOP1 FMN2 KPNA1 ZNF503 TNFRSF19 RPS24 ZNF716 BEND7 UXS1 ALPG NIPA1 HAND2 OR56B1 MARCKS ARHGAP32 VAT1L FABP6 KLF11 RAF1 FAM131C SLC9A2 GSX2 TP53INP2 SH3BP4 DHCR24 SMOC2 EYS SIRT5 C6orf89 ST7 TSNARE1 SLC23A1 ERICH1 FAM219B DRD5 CSMD3 PIWIL1 ARHGEF4 ZNF365 ABCA4 C1orf21 VWC2 TF C1orf216 LHFPL7 FHIP2A SPINK2 SVIL THNSL2 FABP2 ZNF709 PC OPRL1 RNF216 SLC14A1 ZSCAN9 ZNF697 RBMS1 ZMYM6 FARS2 FERD3L ARPC1B SAMD12 GPR37 FHIT RAD18 DSCAML1 MIF NPPA ANKRD10 TTLL4 SNRNP27 FBXO8 MED13L SCNN1B DEFB128 D2HGDH ANKRD33 CTBP1 PKD1L1 FMNL2 CBX8 CIROZ COL23A1 RETREG1 NAPRT ZSCAN18 ARHGAP28 ANAPC13 KRT40 YEATS4 WFS1 IL12RB2 SLC25A24 PTPN3 MRPL3 CDCA7L PKP3 KLHL29 POU2AF2 KRI1 OR4P4 AKAP7 THSD4 ERC1 KBTBD2 MCF2L LAIR1 WDR11 DENND3 TK2 PDZRN3 PIK3C3 MYT1L TLR3 IFFO2 SNX31 MAP2 DMBT1 BUB3 COL18A1 C2CD2 PRDM11 SPCS3 LGSN ASPHD1 SDK1 KCNJ3 BRDT NRXN3 INPP5A OR2AG1 ZC3H11A GIMAP4 HLA-DQA1 FN3K POFUT4 ADAMTS16 CMPK2 STIM2 PAX2 PRKCA ENTREP2 PLD5 FAAP20 OR4S2 SGMS1 DUSP15 FOXJ2 KIF6 TRMT9B ZNF99 APOC2 BSG COG1 USP32 NPTX1 PADI1 NEDD4L ARMC9 GLDN FOXE1 ID2 CPLX1 SLC12A7 CEP170B ATP8A1 CCL11 MTPN ATP5MF ASTN2 NLRP3 ST6GALNAC5 PPP2R2B EDNRA LRRC27 CCL2 TMEM86A VAX2 KCNIP1 MBP KRT32 CRCT1 IRX1 GALNT2 DGKG DNAH6 SH2B2 BDKRB2 TMEM220 KCNJ15 RORA ATG9B CCDC43 SRRM3 MTG2 FAM234B SPINK7 RBM5 SLC36A1 NAALADL2 PITRM1 MTMR6 DOK7 BICC1 MARCO FOXP4 GPR37L1 PIGQ C2CD4A BMP7 HLA-DQA2 SORCS1 EIF2B3 TNFRSF8 TM9SF2 SCAF4 CCDC102A MRPS25 GLRX3 GREB1 OR6C74 HRC ZNF596 SIDT1 RYR1 LCE2D PHKG1 ADAMTS20 OR52N1 SLC31A2 SHH ME3 HRAS AAK1 CLEC3B SH2D6 UBASH3B TLX3 GSDMD MXRA7 SREBF1 NOM1 CR1L EEF2KMT RAC3 FNBP1 ETS1 IGFBP7 FEZ2 MME CD70 NPSR1 ST6GAL2 SLC4A11 FRMD6 PAM PNPLA7 SOD1 AGRP ANKS1B ABT1 CTSW CASQ2 SSTR4 CHST6 HLA-DQB1 ACADM IL21R IPMK WIPF1 ARHGAP23 HLA-A G3BP1 PAIP2B UBE2C ZEB2 NRP2 PWP1 SPAG6 CD14 ABCC9 ABR MYH13 LMX1B UCMA SVIP JPH3 VIP PDIA2 SULT1C4 PERM1 GZMK COLGALT1 C11orf21 NXPH2 ZNF423 TLX2 ZFYVE28 PCMT1 LIF NUP214 SEC24B JAK1 NRGN ADAMTS13 TPM1 HDAC4 ARTN SHQ1 CA12 TTC38 GSTM1 SLC2A9 PCSK9 NSMCE1 PKP1 PCID2 TACC3 TDRD3 MCC BOLL GPC5 NMNAT3 ARL4C IRF2BP2 CDIP1 AARS1 APBA1 TENT4B BARHL2 MED16 FAM76B DLG2 EXOSC3 PABPC4L ZNF132 UBE2E3 PYCR3 PPP1R13B RND1 CDH9 PKNOX1 ZNF629 ARSI IGFBP3 PPM1L SBK2 RBMXL2 CAPN15 H2AC6 ZNF438 PLCB3 NEDD4 ZC3H15 TXNRD1 OR52M1 IFITM1 FAM177B TMEM151B TDRD5 TDRP COMP EPHB3 ADRA2C TSPAN11 MAGOHB FGF12 MSANTD1 IRS2 PF4 SLC25A44 SPPL3 MYRIP ALG9 FBRSL1 CASP9 MYL5 RSPH1 ACP4 TNFSF8 TPO GCC2 ADAD2 OR14A16 ANO3 CSNK1G3 USP46 ZKSCAN1 MKI67 DIPK1A BHLHE40 LY75 PRKCH BIRC3 ELMOD1 SLC7A13 ZCCHC24 RIOK2 NALF1 MYH2 CACNA2D1 IL17F AKR1C8 SCN4B DDX60L CITED4 HP EFCC1 MCCC2 TCP11L1 ADGRB3 TMEM190 CIITA TBC1D16 ALOX12 MIA3 ANKRD13A NLRP12 ARHGDIB CCN5 TRIM63 AXIN2 XKR5 TXNDC5 CBR1 TKFC SECISBP2L HDDC2 CFAP91 DHODH SLC5A10 LCOR NFE2L1 GNA12 OCLN NPLOC4 CIBAR2 AGR3 SNX29 SLC41A3 CCDC146 GABRB3 MAFA TH SLC37A1 TRIM42 KDM2B PDE7A PRKAG3 TICAM2 PRKAG2 CAPN8 IL12RB1 CHSY1 C5orf52 KCNG1 IL6 TMEM167A SEMA5B PVR SLC16A3 PHOX2B CDA RIN3 SIPA1L1 TBC1D20 CELF2 CHRNG CNDP2 CEL TMEM51 S100A13 MTARC2 SLC12A8 ASAP1 NCAM1 HOXB2 NTM ANK1 TENM2 KANK4 BANP CIBAR1 UBXN11 CLNK MDC1 PANX2 TWIST2 SLC22A2 LAPTM5 OR2D3 RYR3 TSPAN33 SOX6 MTERF2 HEATR5A PICK1 SIGLEC14 MAPKAP1 RALGDS CMTM7 PHLDA1 WDR37 INMT VTCN1 IL38 EOMES SOWAHB UVSSA BICD1 UBAC1 NUMB AKR1D1 NECTIN1 PALD1 COTL1 TMEM233 LRRC8D PLA2G4A S100B NDUFV1 BOD1 CITED2 SLC9A3 INHBC PTPRJ MSRA HLA-E CCDC8 POLR2L RNF222 ICE1 VMP1 CBLN1 IL18RAP OR2T1 FAM170A TRIM16 GPC6 TFAP2B TCERG1L CCDC28A KCNK18 MAD1L1 SPMIP10 RNF169 SIRPA NLRP2 DLK1 OPCML KCNH2 ACOT7 CUZD1 HLA-DRA PSG5 MPL SRGAP3 HOXD10 TEKT3 MTARC1 PRICKLE1 DAP SLFN11 C19orf12 EDDM3A SORCS2 FAM53A SOX11 CLSTN2 LCLAT1 CCNL2 ZNF165 SUPT3H FJX1 HEATR4 SS18L2 HES1 ARHGEF10 GAL3ST2 PLEKHA5 KLHL30 PYHIN1 EMCN ELL RPS9 TMEM174 EN1 ALG1L2 VPS41 NCKAP5 S100Z SPRN CTNNB1 CAVIN1 COL4A1 IFIT5 MAST2 MYH3 RPRM CDH10 DENND2B ABCC1 ZSCAN26 PLPP4 SKA3 SLCO4C1 HECW2 SLC35F3 WFDC1 CPXM2 ZNF197 TINCR CENPF OCA2 PTN DBNL THBS2 MFHAS1 GUCY1A1 THG1L PTH1R ENGASE MLPH ATRNL1 ZBTB46 PLCL1 SGCD H4C13 COL13A1 SLC39A8 DBX1 CHL1 GJD2 ZNF80 EXOC3L4 GPD2 ARHGEF12 CCNO ACOT11 CRTC1 WRNIP1 SH3PXD2A CYB5R2 FHAD1 GRIP2 OR10AD1 COL4A2 TRIM27 SMIM21 MMP16 DSCAM EXOSC7 OR7G1 PHGDH KLF15 VWDE CREB3L2 GSDME ZAN WDR90 PHRF1 BMP5 DLGAP1 HS6ST3 PLCZ1 NUTM2A SLC37A2 BOLA3 OTUB2 CYREN ARHGEF10L XPO7 KCNMB3 ZNF606 CIMAP1C NPEPPS ARL4D ZNF354B PACS2 PRPF6 ATP9B GRIP1 RCBTB2 SV2C TNK2 HDGFL1 DENND2D SPAG1 ADAM9 LIMCH1 ZNF239 RPS6KA2 TAC4 SSH3 SLC35F4 SDCBP2 EFNA3 SOSTDC1 OR52N5 ENTPD2 GALNTL5 IVD LRRN2 CAPRIN2 NT5M AHSG EVC PPARG CAMSAP1 WNT7B FAM184B SHISA6 RPL22L1 PRSS58 RGPD8 SH3PXD2B OR4E2 TECR UBE3C ADI1 COPS8 KSR1 LNX1 LDLRAD2
Column: pgen.1007785.s018.xlsx-T6_mQTLs-Unnamed_11
Caption: potential probe artifacts. The 4,342 mQTL associations kept for further analysis are recapitulated in **S6 Table**  Summary of mQTL associations.(XLSX)  Click here for additional data file

Paper: PMC6277118 (part 1 of 3)
